Paper: PMC12103776
Gene lists read by software from the paper's tables and supplementary files (Rummagene). Names were converted to human gene symbols, whatever the organism studied; row order is not kept.

Column: 13052_2025_Article_1987.nxml-Table_2-Gene_involved
Genes (6): CYLD DSE FGF9 INVS SPRED2 TAF2
